Paper: PMC4466128
Source: Rummagene, which extracts columns of genes from supplementary tables. Genes are given as human symbols even where the study used another organism, and not in the table's order.

Column: nihms-664403.nxml--Enzyme
Caption: a series of THPIs based on GlyΨ{PO2H–CH2}Leu, GlyΨ{PO2H–CH2}Val, and GlyΨ{PO2 H–CH2}Ile transition state analogs (**Table 1**)  Inhibition of MMPs by GlyΨ{PO2H–CH2}Xxx THPIsMMP-1MMP-1(R291A)MMP-1(I290A,R291A)MMP-2MMP-9MT1-MMPMMP-8MMP-3MMP-13
Genes (6): MMP13, MMP14, MMP2, MMP3, MMP8, MMP9
